Paper: PMC11936483
Source: Rummagene, which extracts columns of genes from supplementary tables. Genes are given as human symbols even where the study used another organism, and not in the table's order.

Column: ijmm-55-05-05519.nxml-Table_I-A_Human_primers
Genes (9): CXCR3, GAPDH, IL10, IL6, MUC2, OCLN, PF4, SRC, TJP1
